Paper: PMC7510135
Gene lists read by software from the paper's tables and supplementary files (Rummagene). Names were converted to human gene symbols, whatever the organism studied; row order is not kept.

Column: 12864_2020_7064_MOESM3_ESM.xlsx-mane_vs_fetlock-Unnamed_3
Caption: and found some Intriguingly patterns between every two parts (Fig. 5 and Additional file **3**)  Additional file 3. GO enrichments. Significant GO enrichments between every two different parts
Genes (9): ACTG2, CD47, CILP, CYP1B1, FLRT3, IGFBP3, MMP2, MSX1, PPARA

Column: 12864_2020_7064_MOESM3_ESM.xlsx-tail_vs_fetlock-Unnamed_3
Caption: and found some Intriguingly patterns between every two parts (Fig. 5 and Additional file **3**)  Additional file 3. GO enrichments. Significant GO enrichments between every two different parts
Genes (6): APOA1, BNIP3, CA2, CILP, CYP1B1, FLRT3

Column: 12864_2020_7064_MOESM2_ESM.xlsx-mane_vs_dorsal_part-Unnamed_1
Caption: A total of 199.**2**  Additional file 2. Gene differential expression results. Significant gene differential expression results between every two different parts
Genes (190): ABCA8, ABCA9, ADA, ADH6, AIDA, AKR1C3, AMMECR1, AMMECR1L, APBB1, APRT, ARHGAP40, ARSH, ASS1, ATF3, B2M, BAMBI, BCAS1, BIN2, C2, CCNE2, CD74, CDKN3, CHAC1, CHST10, CIITA, CPZ, CTSO, CWH43, CYB5R2, CYRIA, DCT, DENND3, DNAJC6, DOCK9, DRP2, DSG4, DUSP1, EID3, ELF5, EMILIN1, ERO1A, F13A1, FABP7, FABP9, FADS2, FCER1G, FEM1C, FHOD3, FKBP11, FOS, GAB2, GAD2, GBP2, GEN1, GJB6, GNAI1, GOLM1, GPR143, GPR156, GPRC5A, GPRC5D, GSTK1, HAS3, HLA-DMA, HSF2BP, IER2, IFI27, IFI35, IFI44L, IFI6, IL13RA1, IL36G, INSIG1, IP6K3, IRF1, ITGAV, JDP2, JMY, KIAA0408, KRT26, KRT36, KRT39, KRT40, KRT82, LAP3, LAPTM5, LCP1, LEF1, LGI2, LTBP4, LYG2, MAOA, MAP3K3, MAPK6, MAZ, MCFD2, MLANA, MMRN1, MSI1, MSX2, MVB12B, NECAP1, NINJ1, NLRC5, NRIP3, OAS2, OCA2, PADI3, PADI4, PBK, PECR, PER2, PHACTR2, PIN1, PITPNM1, PLCB4, PLCD1, PMEL, POLR3G, POU2F1, PPP1R14B, PPP2R2C, PSMB8, PSMB9, RAB27B, RAB43, RAD51, REEP5, RELB, RELN, REST, RET, RHCG, RIMKLA, RIPOR3, RNF144B, RNF157, RNF180, RNF213, RRM2, RUNX1T1, S100A12, SELENBP1, SERPINB11, SERPINC1, SH3BGRL2, SKA1, SLC16A14, SLC19A3, SLC24A4, SLC24A5, SLC26A3, SLC6A15, SLC7A1, SLC7A11, SLC7A8, SLITRK6, SMC2, SMTNL2, SNX18, SNX21, SPC25, SPINK6, SRGN, STBD1, STOX1, SYNE1, SYTL2, TAGLN3, TBX5, TGM3, TK2, TMEM11, TMEM144, TMEM169, TMX4, TNIK, TP53I11, TPD52L1, TRANK1, TRPM1, TRPS1, TSPAN4, TXNRD1, TYRP1, UBE2T, WDFY1, WNT5B, ZFAND3, ZNF175

Column: 12864_2020_7064_MOESM2_ESM.xlsx-dorsal_part_vs_tail-Unnamed_1
Caption: A total of 199.**2**  Additional file 2. Gene differential expression results. Significant gene differential expression results between every two different parts
Genes (728): A2ML1, ABCA1, ABCA9, ABHD1, ACAD10, ACAD11, ACAP1, ACAP3, ACCSL, ACP5, ACP6, ACTC1, ACTG2, ACVR1B, ADAM9, ADAMTS2, ADGRF3, ADGRG6, ADRA1A, AFAP1L2, AGO4, AGPAT3, AK1, AKAP4, AKAP6, AKT3, ALDH3B2, ALKBH7, ALKBH8, ALOX12B, ALOXE3, ALPL, AMDHD1, AMMECR1, ANK2, ANKH, ANKRD13D, ANKRD35, ANKRD6, ANO1, ANO8, ANPEP, ANXA1, ANXA3, APLP1, APPL2, ARHGAP18, ARHGAP24, ARHGAP28, ARHGDIG, ARL5A, ARL6IP1, ARPC2, ARRDC3, ARSB, ARSF, ARSL, ASB6, ATF5, ATP10B, ATP1A1, ATP1A2, ATP8B1, AXDND1, AZGP1, B3GNT4, BBOX1, BBS10, BCAT1, BCAT2, BCLAF3, BEND7, BICDL1, BLMH, BLNK, BLVRB, BNIP3, BTC, C10orf90, C11orf52, CA6, CACNA1E, CALCB, CARD14, CASP1, CASP14, CAST, CAV2, CCAR2, CCDC159, CCDC183, CCDC3, CCDC8, CCDC80, CCDC88B, CCNG2, CD101, CD163, CD34, CD3D, CD44, CD7, CD82, CDKL1, CDR2, CEP290, CEP41, CERS3, CFAP263, CFI, CHLSN, CHRDL1, CHRNA3, CHRNB4, CHST10, CILK1, CIMAP2, CIMAP3, CLCN3, CLIC3, CLIC4, CLIC5, CLN6, CLPP, CLSTN3, CLTB, CMTM8, CNN1, CNN3, CNTLN, COL18A1, COL21A1, COL23A1, COL4A1, COL5A2, COPRS, COPS7A, COXFA4L2, CPT1B, CPXM2, CRABP1, CREB5, CRISPLD2, CROT, CSNK2A2, CSTA, CTDSPL, CTHRC1, CTNNBIP1, CTNS, CTSB, CTTNBP2, CUL4B, CXCL12, CXCL14, CYB5B, CYP19A1, CYP20A1, CYP27C1, DAPK1, DAPP1, DBN1, DBNL, DCLK3, DDB2, DDHD2, DDX43, DDX52, DEF6, DEFB103A, DENND2D, DGAT2, DGKA, DHRS7, DHX32, DKK2, DLK2, DLX5, DMXL2, DNAJB9, DNAJC18, DNASE1L3, DOCK5, DOLPP1, DPEP2, DRC1, DRD1, DTNA, DUSP22, DYNC2LI1, ECH1, EDF1, EDNRA, EFEMP1, EFHC1, EFS, EHF, ELMOD1, ELOVL1, ELOVL5, ELOVL7, EMC4, EML2, EMP1, EMP2, ENPP3, EPB41L2, EPHA7, EPHB2, EPHX2, EPHX3, EPN2, EPN3, EPS8, EPS8L1, ERBB2, ESPL1, ESRRA, ESYT3, ETNPPL, EVPL, FA2H, FAM114A1, FAM162A, FAM184A, FAR2, FARP2, FASTK, FASTKD3, FBN1, FBXO2, FBXO36, FBXO5, FCER2, FDFT1, FEM1B, FERMT2, FGFR3, FGL1, FHIP1A, FHIP2B, FKBP4, FMNL2, FMO2, FMO5, FNDC1, FOSL2, FOXP2, FRRS1L, FSD2, FYN, GAB2, GABRG1, GABRR3, GADL1, GALNT15, GALNT3, GAPDHS, GATM, GDA, GDE1, GDPD2, GDPD5, GLRX, GNPNAT1, GNPTAB, GPNMB, GPR160, GRAMD4, GRB14, GRHL3, GSE1, GTSE1, GULP1, GUSB, GYG2, H2BC21, HAL, HAUS7, HDAC10, HDAC5, HECW1, HERC6, HIPK2, HLTF, HMCN1, HMOX1, HOMER2, HORMAD2, HOXA10, HPGD, HS3ST6, HSD11B1, HSD3B2, HSPB1, HYCC1, ID3, IDE, IER2, IFNLR1, IFT38, IFT52, IKBKE, IKZF2, IL11RA, IL1A, IL20RA, IL20RB, IL22RA1, IL36B, IL36RN, INIP, ISM1, ITGB1, ITGBL1, ITPRID1, JCAD, JPH4, KATNAL1, KAZN, KCNC4, KIAA0319L, KIAA1217, KIF26B, KLHDC7A, KLHL17, KLHL29, KLK14, KLK8, KLK9, KMT5A, KRT77, LAMB1, LARGE2, LCE4A, LCK, LCN2, LDLR, LDLRAP1, LGALS3BP, LGALS4, LIMK2, LIN7B, LMTK2, LOX, LOXL1, LOXL2, LRBA, LRCH2, LRMDA, LRP12, LRP6, LRRC49, LRRC8B, LRRN3, LYG1, LYPD6B, LYVE1, MAL2, MAP3K9, MAP7D2, MASP1, MB21D2, MBOAT1, MBP, MCC, MCF2L, MCFD2, MCTP2, MEDAG, MEF2C, MEGF6, MERTK, MFSD2A, MINK1, MITF, MLEC, MMP14, MMP15, MMP2, MMP7, MMRN1, MPHOSPH6, MPP1, MPPED1, MPZ, MRTO4, MSH2, MSRB1, MST1, MTHFD1L, MUC20, MYB, MYH10, MYH11, MYO19, MYO1B, NAALAD2, NAP1L1, NAPEPLD, NBEAL2, NCALD, NCCRP1, NDST1, NDUFA3, NECAP1, NELL2, NFATC3, NGRN, NHERF1, NHSL3, NIBAN1, NID1, NIPAL1, NIPAL4, NMB, NMNAT2, NMT2, NOD1, NOS1, NOS1AP, NOTCH3, NOXA1, NQO2, NR4A1, NRM, NUCKS1, NUDT3, NUDT8, OGFOD3, OTULINL, OVOL2, P2RX7, P2RY1, PABPC1L, PANK1, PANX3, PAQR5, PCDH17, PCDH18, PCDH19, PCDHGB4, PCOLCE2, PCP4, PCP4L1, PCTP, PDXK, PDZD11, PEDS1, PEX16, PGLYRP3, PHLDB2, PHLPP2, PIGX, PIK3C2B, PIK3C2G, PIP4K2B, PITPNM3, PJA2, PLA2G3, PLA2G4A, PLA2G4E, PLA2G4F, PLA2G7, PLA2R1, PLCL1, PLEKHA3, PLEKHG5, PLEKHH2, PLP2, PLPP3, PM20D1, PMP22, PNMA8A, PNPLA7, POLDIP3, POP1, POSTN, POU2F3, PPARA, PPM1K, PPP1R12B, PPP1R1B, PPP4R4, PRDX5, PRDX6, PRKD3, PRMT3, PROC, PROCR, PRRG2, PRRG3, PRRG4, PRSS27, PRTFDC1, PRUNE1, PSAT1, PSD2, PTGER4, PTK6, PTPRD, PTPRM, PTPRZ1, PTTG1IP, PVRIG, PXYLP1, QKI, QPCT, RAB11FIP5, RAB31, RAB34, RAB3IL1, RAB40C, RAB8B, RAD51, RARG, RASEF, RASGRP1, RASL12, RASSF3, RASSF8, RBMS2, RBPJ, RCAN2, RDX, RGN, RGS11, RGS2, RHBDL2, RHOQ, RINL, RNF13, RNF169, RNF181, RNF19A, RNF215, RNF24, RNF5, RNH1, ROBO1, RORC, RPP40, RPS6KB2, RPS6KC1, RRAS2, RSPH3, RSU1, RXRA, S100A1, S100A12, SAA1, SACK1C, SACK1F, SCARA5, SCGB3A2, SCNN1A, SCPEP1, SCRIB, SCRN1, SDC2, SEC14L3, SELENOP, SEMA3F, SEMA4A, SEMA4B, SEMA6A, SEPTIN11, SERHL2, SERPINA12, SERPINB10, SERPINB7, SFRP2, SGCE, SGPL1, SGPP2, SH2D4A, SH3BGRL3, SH3BP1, SH3BP5, SH3PXD2A, SHANK2, SIDT2, SLC12A2, SLC19A2, SLC1A1, SLC1A5, SLC1A6, SLC22A15, SLC22A23, SLC24A3, SLC25A17, SLC2A11, SLC2A5, SLC34A2, SLC35D2, SLC38A5, SLC38A6, SLC41A2, SLC46A2, SLC4A11, SLC4A4, SLC4A9, SLC52A3, SLC60A1, SLC6A20, SLC6A4, SLC7A5, SLC9A3, SLPI, SMAD9, SMPDL3B, SNCAIP, SNX18, SNX7, SORL1, SOX6, SPDEF, SPHK1, SPRED1, SPTLC3, SRCIN1, SRD5A1, SREBF2, SRGAP1, SRPX, SRSF9, SS18L1, SSR4, ST6GALNAC4, ST8SIA2, STAC2, STEAP2, STK35, STOML1, STX11, SUOX, SYNC, TBX15, TBX18, TCF7L2, TEAD2, TEAD3, TEF, TEKTL1, TFAP2A, TFAP2C, TFCP2L1, TFPI2, THAP4, THBS2, THEM5, THOC5, TIMP3, TIRAP, TLN2, TM7SF2, TMEM101, TMEM132C, TMEM176A, TMEM205, TMEM59L, TMEM79, TMEM86A, TMOD2, TMPRSS11F, TMPRSS4, TNFRSF11A, TNFRSF1B, TNFRSF25, TNK1, TNS4, TOGARAM2, TOMM20L, TOR3A, TP53BP2, TP53I11, TPD52, TPM2, TPM3, TPRG1, TPST1, TRIM11, TRIM63, TRIO, TRNAU1AP, TRPC4, TRPV4, TSPAN13, TSPAN5, TTC8, TTF2, TUBGCP4, TXNL4A, TYSND1, UNC93B1, UPRT, USP53, VASH2, VIT, VNN1, VPS9D1, VRK2, WARS1, WDR47, WDR62, WEE2, WFDC5, WNT11, WNT16, WNT3, WNT3A, WNT4, WNT7B, WWC1, ZAP70, ZBTB8A, ZC3H12A, ZDHHC9, ZNF106, ZNF219, ZNF311, ZNF383, ZNF385B, ZNF385D, ZNF394, ZNF581, ZNF75D, ZNF829

Column: 12864_2020_7064_MOESM2_ESM.xlsx-dorsal_part_vs_fetlock-Unnamed_1
Caption: A total of 199.**2**  Additional file 2. Gene differential expression results. Significant gene differential expression results between every two different parts
Genes (155): A2ML1, ABCB11, ABHD11, ABRAXAS1, ACTL10, ADGRA2, AKR1C3, AMMECR1L, ANAPC15, ANGPTL4, APBB1, ARL13A, ARSL, ASTN1, ATOSB, ATP10B, ATP8A2, ATP8B2, B3GALT6, BHLHE40, BOK, BRPF3, BTG1, C2CD2, CCL24, CD300LG, CLDN20, CNTNAP5, CPVL, CYCS, CYP27C1, DCP2, DEF8, DES, DKK4, DNAJC12, DRC9, ENO1, ETV5, F13A1, FAHD1, FBXO10, FGL1, FKBP1B, FKBP5, FOXK1, GAPDH, GATM, GET3, GLP1R, GNS, GOT1, GPBP1, HAL, HAS3, HCFC2, HDGF, HDHD2, HOXA6, HOXD8, HSP90AA1, ID2, IER2, IFI27, IFT46, IGF1, IGF1R, IGFBP3, IP6K3, JADE2, JPT2, KLHL13, KLHL32, LAMTOR2, LOXL1, LTF, LYG1, LYSMD2, MAP3K3, MAP7D2, MAPK14, MATCAP1, MED15, MME, MMP12, MOB2, MTMR12, MYB, NDUFB4, NRF1, PARP4, PCNP, PDE12, PER2, PGPEP1, PIH1D2, PKM, PLCD4, PMP2, POLR2J, POLR3G, PPP1R14B, PRSS53, PTGER4, PTHLH, PTTG1IP, RAB33B, RAB8B, RAD51, RASAL1, RBP1, RFLNB, RHOA, RHOU, RNF141, RNF144A, SAYSD1, SCGB3A2, SELENOP, SEMA6A, SIAH2, SLC16A3, SLC16A9, SLC25A4, SLC47A1, SLC6A4, SNX10, SPA17, SPEF2, STX19, SUDS3, SUSD1, TEAD2, TEX264, THAP6, TIMP2, TLCD1, TMEM144, TMEM39A, TMEM63A, TMX4, TNNT2, TPCN1, TPM4, TRIO, TSPAN2, TXNL4A, UEVLD, UPF3A, UQCRC1, XKR5, ZBTB16, ZCCHC10, ZNF268, ZNF275

Column: 12864_2020_7064_MOESM2_ESM.xlsx-mane_vs_tail-Unnamed_1
Caption: A total of 199.**2**  Additional file 2. Gene differential expression results. Significant gene differential expression results between every two different parts
Genes (16): A2ML1, CA12, CALCB, FOS, GGPS1, GNA13, HOXA9, HOXB6, MRPL17, NPNT, PXMP4, RXFP2, S100A12, SERPINA3, TMEM223, ZNF691

Column: 12864_2020_7064_MOESM2_ESM.xlsx-mane_vs_fetlock-Unnamed_1
Caption: A total of 199.**2**  Additional file 2. Gene differential expression results. Significant gene differential expression results between every two different parts
Genes (53): ACTG2, AKR1C3, ANGPTL4, AQP3, CCDC137, CD47, CILP, CNN1, COCH, COX4I2, CSTA, CYB5A, CYP1B1, DAPL1, DES, EIF1, ELF5, EMP3, ERP29, EXOSC4, FLRT3, FMO3, GNB4, GPRASP2, H1-2, HOXA9, IGFBP3, IL17RD, KLHL11, LTF, LYSMD3, LYVE1, MAZ, MMP2, MMRN1, MSX1, MYH11, NLRP10, PIGW, PIP, PLA2G3, PMP2, PPARA, PRSS27, RFLNB, RXFP2, SCUBE3, SLPI, TGFBI, THAP6, TLCD1, UCHL1, ZNF189

Column: 12864_2020_7064_MOESM2_ESM.xlsx-tail_vs_fetlock-Unnamed_1
Caption: A total of 199.**2**  Additional file 2. Gene differential expression results. Significant gene differential expression results between every two different parts
Genes (40): ACTL7A, APOA1, AQP3, BNIP3, CA12, CA2, CAPN5, CCDC3, CILP, CNN1, COX4I2, CYP1B1, DENND11, DES, EMP3, ENPP2, ERP29, FLRT3, GYS2, H1-2, HOXB6, HOXD8, KLHL11, LTF, LYVE1, MRPS21, MSMO1, MYH11, NAP1L5, NR4A1, OGN, RCAN1, SELENOM, SERPINB12, SULT1C4, TIMM8B, TIMP3, TXNL4A, YAF2, ZNF789
